Paper: PMC12047487
Source: Rummagene, which extracts columns of genes from supplementary tables. Genes are given as human symbols even where the study used another organism, and not in the table's order.

Column: mmc2.pdf-25-Unnamed_0
Genes (6): KRT7 MLH1 MSH2 MSH6 PMS2 UBA7
